Paper: PMC13683857
Gene lists read by software from the paper's tables and supplementary files (Rummagene). Names were converted to human gene symbols, whatever the organism studied; row order is not kept.

Column: mmc3.xlsx-S3-Unnamed_8
Genes (38): MANEA, EHMT2, KIFC1, ITPR3, HLA-DQB2, NELFE, HLA-DOA, CYP21A2, RPS18, HLA-DQA1, SYNGAP1, HLA-DPB1, HLA-DQB1, HSPA1L, SLC44A4, ZBTB9, CFB, C2, COL11A2, OR2W1, HLA-DPA1, TAP2, SMIM40, TAPBP, SKIC2, RING1, NOTCH4, RXRB, VPS52, RGL2, HLA-DOB, HSD17B8, PHF1, SERPINA1, BRD2, WHR1, PRTN3, WDR46

Column: mmc3.xlsx-S8-Unnamed_7
Genes (108): UQCC2, ZBTB9, HLA-DMA, HLA-DPB1, SERPINA10, CYP21A2, MUC22, DAXX, LY6G6C, NELFE, TAPBP, KIRREL3, PBX2, CUTA, PHF1, DHX16, EGFL8, ZNF791, EHMT2, PRKCZ, ENPEP, RALGAPA2, MAST1, LEMD2, RNF5, DNAH17, COL11A2, SKIC2, BAG6, SYNGAP1, RIN3, PEPD, VPS52, HLA-DRB5, ZC3H4, PHKB, HLA-DQA1, BRD2, LY6G6F-LY6G6D, HLA-DOA, AGER, MAML1, LY6G5B, AGPAT1, MCCD1, PPP1R3A, IP6K3, WDR83OS, CSNK2B, TAP1, HLA-DQB1, SERPINA1, LSM2, RGL2, RPS18, HLA-DRB1, CRISPLD1, TAP2, MANEA, HSD17B8, NCR3, ABHD16A, LST1, ITPR3, RBFOX1, CDSN, TNXB, GPANK1, VARS1, MICB, SMIM40, C2, KCNC4, KIFC1, CFB, FKBPL, NFKBIL1, OR2W1, HLA-DMB, RNF39, SLC39A7, LHX8, ICAM1, PRTN3, RING1, AIF1, PPP4R4, WHR1, PRRC2A, HLA-DRA, MICA, WDR46, HLA-DOB, RXRB, LY6G5C, PSMB9, HLA-DQA2, BBC3, GGT1, NOTCH4, SLC44A4, PNPLA2, HLA-DQB2, NEU1, HSPA1L, HLA-DPA1, CCDC27, ATF6B

Column: mmc3.xlsx-S15-Unnamed_1; mmc3.xlsx-S15-Unnamed_2
Genes (18): HLA-DPB1, PTPN22, GAD1, ZNF229, PNPLA2, SLC44A4, HLA-DRB5, HLA-DRA, OR2W1, SERPINA1, SERPINA2, AZU1, ADGRG1, PLCL1, EHMT2, PRTN3, MANEA, RSBN1

Column: mmc3.xlsx-S20-Unnamed_3
Genes (46): RFXANK, CD74, SOST, ST3GAL5, MISP, ACSL1, CEACAM21, RFX5, YPEL5, MKLN1, NFYA, NOL11, STIM2, RARRES2, VSTM2A, CIITA, ARMC8, CREB1, ERP29, PSG8, NFS1, NFYB, BRI3BP, RANBP10, ECE1, TBC1D9B, ANKRD13A, FSTL1, TIMMDC1, PRTN3, LYRM4, NRG1, CLPSL1, LGR4, C2CD2, GID4, ATP1A3, RFXAP, VWCE, IDE, GCNT2, GID8, RMND5A, SERPINA6, TCP11L1, PGM3

Column: mmc3.xlsx-S20-Unnamed_6
Genes (47): ST3GAL5, SOST, CD4, GID8, VSTM2A, ARMC8, ACSL1, NFYC, GCNT2, CREB1, RFXAP, STIM2, CIITA, SFTPC, HECTD3, VWCE, NFYB, NRG1, MAEA, GYPA, ANKRD13A, CD74, RARRES2, YPEL5, RFX5, MKLN1, LOC102723407, ATP1A3, TP53, IDE, MISP, LGR4, HFE, TBC1D9B, SERPINA6, C2CD2, NFS1, RANBP10, GID4, LYRM4, ROBO2, NOL11, RFXANK, NFYA, CEACAM21, RMND5A, BRI3BP

Column: mmc3.xlsx-S20-Unnamed_9
Genes (45): UBE2T, RNF157, WIZ, HNRNPU, APP, ENOX2, RRBP1, HNRNPH1, TGOLN2, USP7, GFI1B, TRIM43, STX19, VIRMA, NEK4, NFYB, HTT, CIITA, CDC42, WDR48, ATN1, HAAO, RNF123, BIVM, CSK, RIGI, TRIM67, HSPA12A, CBX3, ZDHHC15, SP1, RFXANK, PHLPP1, TRIM25, MC4R, NUP43, CMTM5, CD14, NFYC, EHMT1, MSTN, ANKRD46, WDR20, DCC, LHFPL5

Column: mmc3.xlsx-S20-Unnamed_12
Genes (43): ENTPD2, EFNB1, ECEL1, RFX5, ATP1A3, CREB1, PRLH, MMGT1, ABHD12, STAG2, CNNM1, TMEM131L, NETO2, MFSD8, POM121C, CD74, KIFC3, TMEM67, RFXANK, TMEM219, MPO, NFYC, C17orf75, NFYA, NFYB, TMEM214, SCARB1, SEMA4F, CIITA, LOC102723407, RFXAP, ST7, DGCR2, PKM, MS4A1, ATP1B1, EIF2AK3, CD4, CABP5, CNTNAP3, ABCA2, UBR3, KCNJ8

Column: mmc3.xlsx-S21-Unnamed_1
Genes (16): PTGFR, IL2RA, HLA-DRA, APP, KCNJ8, MS4A1, IDE, ICAM1, MC4R, CD247, TFPI, CD4, SOST, PLCL1, INSR, PDE4D
